Paper: PMC8387639
Source: Rummagene, which extracts columns of genes from supplementary tables. Genes are given as human symbols even where the study used another organism, and not in the table's order.

Column: dmso-14-3719.nxml--Direct_Target_Gene
Caption: potential role of dysregulated miRNAs in the placentas of patients or animals with GDM (**Table 1**)  Summary and Functions of Aberrant microRNAs in the Placenta Linked to GDMPPARαPIKfyveHK2Mecp2TBL1XIL‐37FNDC5–PAK1PPAR-αIR-α, IGF1RCXCR4HIF3AGlUT1, HK2GLUT1BAK1RAB8AGSR
Genes (9): PAK1, GSR, TBL1X, CXCR4, FNDC5, RAB8A, BAK1, HIF3A, HK2
